Paper: PMC9765422
Gene lists read by software from the paper's tables and supplementary files (Rummagene). Names were converted to human gene symbols, whatever the organism studied; row order is not kept.

Column: mbio.02496-22-s0007.docx-0-TABLE_S1_Upregulated_plasma_membrane_proteins_on_HIV_latently_infected_cells
Genes (72): NEDD4, VAV1, RAB14, APOE, ROCK2, GAA, RAB23, IL3RA, RAP2C, SCRIB, RAB21, SYMPK, VASP, AP1M1, PKN1, DEGS1, UBQLN2, GLRX3, MAGT1, IDE, RALA, ARL6, DDOST, RAP2B, GPSM3, PAK2, ADA, RAB5C, RGS10, ESYT2, DBNL, ATP6V0C, HINT1, SYNE2, EHD1, ENPP4, BST2, DNM2, PDS5A, RIC8A, BTAF1, DRG1, CRLF3, RNF31, TRADD, CUL3, EBP, FHL1, SCFD2, ANXA2, FABP5, ATAD1, PPP1CB, RFT1, ARAP1, NME1, AP2M1, NEO1, SNX27, JPT1, CHP1, CDC42, PTPRK, HCLS1, STIM1, CKAP5, RP2, UBR4, ARF4, RASA1, CDK5, PANX1

Column: mbio.02496-22-s0008.docx-0-TABLE_S2_Antibodies_for_flow_cytometry_analysis
Genes (14): CXCR3, TFRC, CD38, CCR7, TIGIT, CD27, CD81, CXCR5, IL7R, CCR4, CD4, CCR6, CCR5, CXCR4

Column: mbio.02496-22-s0009.docx-0-Gene_Name
Genes (16): RORC, CD36, IL3RA, TNFRSF4, IL22, IL17A, KLRB1, SLC3A2, BIRC5, BST2, SLC7A5, ITGA1, CD81, TFRC, MKI67, BCL6
